Paper: PMC12618079
Gene lists read by software from the paper's tables and supplementary files (Rummagene). Names were converted to human gene symbols, whatever the organism studied; row order is not kept.

Column: jci-135-189900-s314.xlsx-Fig_2B-Gene
Genes (617): AAGAB, AAMP, AASS, ABAT, ABCA5, ABCA8, ABTB3, ACCS, ACOX3, ACSS1, ADAM10, ADAM12, ADCK5, ADCY5, AGO2, AGPAT4, AHCYL2, AKR1C1, AKR1C3, AKT3, ALDH1A3, ALDH3A2, ALDH7A1, AMIGO2, ANAPC7, ANKAR, ANKLE2, ANKZF1, ANLN, ANO7, ANO8, ANP32E, ANTXR1, ANXA3, APAF1, APEX2, APH1B, APOBEC3B, ARHGAP11A, ARHGAP11B, ARHGAP33, ARHGAP6, ARHGEF2, ARHGEF39, ARL4C, ARL4D, ARL6IP1, ARL6IP4, ARMCX2, ARMCX4, ARPC5, ARRDC4, ARSA, ASB8, ASF1B, ASPH, ASPM, ATAD5, ATOSA, ATP13A3, ATP1B1, ATP8A1, ATXN7L1, AURKA, AURKB, AVEN, B3GAT1, BAG5, BAHD1, BAIAP3, BAK1, BBS1, BHLHA15, BIRC5, BLM, BMP2K, BRAF, BRCA1, BRCA2, BRI3BP, BRIP1, BST2, BUB1, BUB1B, BUB3, C19orf47, C1GALT1, C21orf58, C4orf46, C6orf136, C7, CAB39, CABLES1, CABLES2, CACNB2, CAD, CALCOCO1, CASP3, CBFA2T3, CBX1, CCDC110, CCDC186, CCDC28B, CCNA2, CCNB1, CCNDBP1, CCNE1, CCNE2, CCNF, CCNL2, CCPG1, CCSER1, CD302, CDC20, CDC25A, CDC25B, CDC42BPB, CDC45, CDC6, CDC7, CDCA2, CDCA3, CDCA4, CDCA5, CDCA8, CDH24, CDK1, CDK18, CDK2, CDKN2A, CDKN2B, CDKN2C, CDKN3, CDT1, CECR2, CELSR3, CENPA, CENPB, CENPE, CENPF, CENPH, CENPI, CENPK, CENPO, CENPU, CEP104, CEP131, CEP170B, CEP250, CEP55, CEP72, CEP78, CEP85, CGNL1, CHAC2, CHAF1A, CHAF1B, CHEK1, CHP1, CHRAC1, CHRNA2, CHRNB1, CHST2, CHTF18, CIT, CKAP2L, CKAP5, CKS1B, CLCN6, CLIP4, CLN6, CLN8, CMYA5, CNIH4, CNOT10, CNOT4, CNTN3, COBL, COG5, COG7, COL28A1, CORO1C, CP, CPEB3, CPNE4, CRELD1, CRMP1, CSAD, CSTF2T, CTHRC1, CUL3, CUX1, CYLD, CYP7B1, DCLRE1B, DCN, DCTN5, DDIT4, DDX39A, DEGS1, DEK, DENND4A, DENND5A, DEPDC1B, DFFB, DGAT2, DGCR8, DIAPH3, DLG2, DLG3, DLGAP5, DLST, DNAJB9, DNAJC3, DNAJC9, DNMT1, DNMT3B, DOCK9, DONSON, DOT1L, DRAM1, DSN1, DTL, DVL1, DYNC1H1, E2F1, E2F3, EARS2, ECHDC2, ECT2, EDEM1, EFCAB12, EGLN3, EIF2A, EIF2AK4, EIF3C, EIF3J, EIF4EBP2, EIF5, ELF4, ENAH, ENHO, ENO2, ENOX1, ENSA, ENTREP1, EPHA3, EPHX2, EPS15, ERBB3, ERCC6L, ERF, ESM1, ESPL1, EXO1, EXOC4, EXOC5, EZH2, F2RL2, FAM111B, FAM13C, FAN1, FANCA, FANCG, FANCI, FBLN5, FBXL22, FBXL7, FBXO28, FBXO45, FBXO5, FCHSD2, FEN1, FES, FIGNL1, FIRRM, FKBP5, FLAD1, FN1, FOXK2, FOXM1, FOXN2, FOXRED2, FREM1, FRMD5, FTH1, G2E3, G3BP1, GABARAPL1, GAPDH, GAS2L3, GCC1, GEN1, GINS1, GK5, GLRX5, GMNN, GNAI2, GNE, GNPTAB, GOLGB1, GOLIM4, GPAA1, GPD1L, GPR22, GPRASP2, GPRASP3, GPSM2, GPX8, GREB1, GRPEL2, GSC, GTF3C1, GTSE1, HAAO, HAUS5, HAUS8, HBP1, HEBP2, HELLS, HERC1, HFE, HIPK2, HJURP, HMGB2, HMGB3, HMMR, HMOX1, HNF1A, HNRNPUL1, HOMER2, HOPX, HPRT1, HRNR, HSF4, HSH2D, HSP90AA1, ID1, IER5, IFI30, IFRD1, IGFBP3, IL17RB, IL17RD, IL20RA, IMMP2L, IMPACT, INCENP, IQGAP3, IQSEC1, ITGB1BP2, IVD, JAKMIP3, KBTBD11, KCND3, KDM2B, KHSRP, KIF11, KIF15, KIF18B, KIF20A, KIF23, KIF24, KIF2C, KIF4A, KIFC1, KLB, KLF8, KLF9, KLHDC10, KLK2, KLK3, KNTC1, KPNA2, LACTB2, LAMB1, LAMB3, LAPTM4B, LASP1, LDHA, LIFR, LIG1, LIMD2, LIPG, LLGL1, LMF2, LMNB1, LMNB2, LONP2, LRP2BP, LRP4, LRR1, LRRC4, LRRC45, LRRCC1, LRRFIP1, LRTOMT, LSM12, LSM2, LSM4, LSM8, LTBP4, LUC7L2, LURAP1L, LUZP2, MAD2L1, MAFB, MAFG, MAP2K1, MAP3K9, MAPK7, MAPKAPK2, MARK1, MBOAT7, MCM2, MCM3, MCM4, MCM5, MCM6, MCU, MDC1, MDK, MEF2D, MELK, MEST, MEX3D, MFAP2, MFAP3, MFF, MGA, MID2, MIOS, MIS18A, MKI67, MKLN1, MKRN1, MMD, MMP14, MMS22L, MROH6, MRPL11, MSH2, MSH6, MTFMT, MTHFD1, MTMR11, MTSS1, MUC5B, MXD1, MYBL2, MYEF2, MYO19, MYRF, NAAA, NACC1, NAPEPLD, NASP, NAT14, NCAPD2, NCAPG, NCAPG2, NCAPH, NCAPH2, NCKIPSD, NDC1, NDC80, NDUFAF6, NEDD1, NEDD4L, NEK2, NEURL1B, NFU1, NHSL1, NID1, NMB, NNT, NOC2L, NOP9, NPC2, NPTN, NPTXR, NRIP3, NRM, NT5DC2, NUB1, NUP107, NUP62, NUSAP1, NVL, NXT1, OIP5, ONECUT2, ORAI3, ORC1, OS9, OSBPL10, OSBPL9, OSGEP, PACS2, PAFAH2, PANK3, PARD3B, PARP2, PARPBP, PARVA, PAXBP1, PBK, PCCA, PCDH1, PCNA, PDGFRA, PDIA5, PDZRN3, PEX11A, PFKP, PGBD4, PGK1, PGP, PGRMC1, PHF19, PHLDB3, PHTF2, PIF1, PIK3R1, PIK3R2, PINK1, PITHD1, PKDCC, PKMYT1, PLA2G12A, PLA2G4F, PLA2R1, PLCD1, PLCXD1, PLEKHB1, PLEKHF2, PLEKHG4, PLK1, PLK4, PMPCB, PNPLA6, PNPLA7, POC1A, POC1B, POLA1, POLA2, POLD1, POLD3, POLE, POLE2, POLQ, POLR3H, PPIC, PPIF, PPIP5K1, PPM1G, PPM1H, PPM1K, PPP1R7, PPP2R5E, PRAF2, PRC1, PRKCH, PRKDC, PROSER3, PRR11, PRRX2, PRTFDC1, PSRC1, PTBP1, PTGDS, PTGR2, PTP4A1, PTPRN2, PTTG1, PXMP4, QSOX1, RAB17, RAB35, RAB40B, RAB6C, RABEP2, RACGAP1, RAD21, RAD51AP1, RAD51D, RAD54L, RAE1, RANBP1, RBBP8, RBL1, RBL2, RBM33, RCAN2, RDH10, RECQL4, RELT, REPS2, REXO1, RFC2, RFC4, RFC5, RHOA, RIC3, RIPPLY3, RMI2, RNASEH2A, RND3, RNF13, RNF138, RNF145, RNF168, RNF19A, RNF26, RNF34, RNFT2, SACK1D
